Paper: PMC4779643
Source: Rummagene, which extracts columns of genes from supplementary tables. Genes are given as human symbols even where the study used another organism, and not in the table's order.

Column: v1.xml-Table_5-Algorithm_network
Genes (16): ASCL1 TCF3 ARID5B ZIC3 GLI1 TCF4 ZIC1 MYF6 MYF5 HNF1B IRF1 E2F1 NKX2-2 RBPJ MYOD1 NR4A2
